Paper: PMC2851587
Gene lists read by software from the paper's tables and supplementary files (Rummagene). Names were converted to human gene symbols, whatever the organism studied; row order is not kept.

Column: 1471-213X-10-30.nxml--Precursor
Caption: system. A total of 65 peptides were identified (Table 1) of which 38 (Table **2**)  Differentially expressed peptidesACBPCBLN1CBLN4GRPGnIHPNOCPENKPENKBPPTSCG1SCG2SCG5SMSVIPCRMP-2PPIA/FKBP12Thymosin beta
Genes (12): PENK, CHGB, VIP, CBLN4, DPYSL2, SCG5, PNOC, GRP, CBLN1, PDYN, SMS, SCG2
